Source: Rummagene, which extracts columns of genes from supplementary tables. Genes are given as human symbols even where the study used another organism, and not in the table's order.

Genes (16): FCGR1A NCAM1 CD4 CD34 MME IL3RA ANPEP CD14 CD7 FUT4 CD2 CD33 CD19 CD38 MPO KIT
Column: oncotarget-08-80625.nxml--Unnamed_0
Caption: the ADI-panel and corresponding analysis strategy are shown in the flow chart in Figure **1**  Clinical and immunophenotypic features of 73 enrolled APL and AML patientsPositive Cases (%)CD117MPOCD13CD33CD64CD11cCD15CD56CD123CD38CD34HLA-DRCD2CD14CD11bCD10cCD79αcCD3CD4CD16CD7CD19

Paper: PMC5655225
